Paper: PMC6600440
Source: Rummagene, which extracts columns of genes from supplementary tables. Genes are given as human symbols even where the study used another organism, and not in the table's order.

Column: ijms-20-02829.nxml--Receptor
Caption: transporters that act as Bt-toxin receptor belong to subfamilies A, B, C and D (**Table 2**)  Bt toxins and their possible corresponding ABC transporters as receptors in insectsABCC2ABCG1ABCC3ABCA2ABCB1
Genes (5): ABCA2, ABCB1, ABCC2, ABCC3, ABCG1
